Paper: PMC5354250
Source: Rummagene, which extracts columns of genes from supplementary tables. Genes are given as human symbols even where the study used another organism, and not in the table's order.

Column: pgen.1006635.s012.xlsx-mapping_statistics-sample_ID
Caption: among the subset that target RTEs whose expression is elevated in the RNAseq data (**S5 Table**)  Summary statistics for small RNA seq mapping.(XLSX)  Click here for additional data file
Genes (5): RPS24, RPS19, RPS20, RPS23, RPS21
